Paper: PMC12179039
Gene lists read by software from the paper's tables and supplementary files (Rummagene). Names were converted to human gene symbols, whatever the organism studied; row order is not kept.

Column: 10571_2025_Article_1581.nxml-Table_1-Gene
Genes (12): ALDH16A1, BAZ2B, CARD9, CISD1, EP300, GRM2, LRRK2, MAP4K5, PPARG, SLC22A16, SLC29A4, TYK2

Column: 10571_2025_1581_MOESM2_ESM.xlsx-S1-Supplementary_Table_S1_Instrumental_variables_associated_with_13_significant_genes
Genes (13): ALDH16A1, BAZ2B, CARD9, CISD1, EP300, GRM2, LRRK2, MAP4K5, PPARG, SLC22A16, SLC29A4, TESK2, TYK2

Column: 10571_2025_1581_MOESM2_ESM.xlsx-S2-Supplementary_Table_S2_MR_analysis_results_for_the_druggable_genes_with_postpartum_depression
Genes (14): ALDH16A1, BAZ2B, CARD9, CISD1, EP300, GRM2, ID1, LRRK2, MAP4K5, PPARG, SLC22A16, SLC29A4, TESK2, TYK2

Column: 10571_2025_1581_MOESM2_ESM.xlsx-S3-Supplementary_Table_S3_Colocalization_results_of_eQTLs_for_10_genes_with_postpartum_depression-associated_SNPs
Genes (10): ALDH16A1, CARD9, CISD1, EP300, GRM2, LRRK2, MAP4K5, PPARG, SLC22A16, SLC29A4
